Paper: PMC10199906
Source: Rummagene, which extracts columns of genes from supplementary tables. Genes are given as human symbols even where the study used another organism, and not in the table's order.

Column: 41467_2023_38594_MOESM9_ESM.xlsx-Fig_2a-Unnamed_1; 41467_2023_38594_MOESM5_ESM.xlsx-Glyco_genes_volna_Cellline-Genes
Caption: was significantly lower in SMARCA4/2-deficient cells compared to proficient controls (Fig. 2a, Supplementary Data **3**)  Supplementary Data 3
Genes (43): ALDOA ALDOB ALDOC DLAT DLD ENO1 ENO2 ENO3 FBP1 FBP2 G6PC1 GAPDH GCK GOT1 GOT2 GPI HK1 HK2 HK3 LDHA LDHAL6B LDHB LDHC MDH1 MDH2 MPC1 MPC2 PC PCK1 PDHA1 PFKL PFKM PFKP PGAM1 PGAM2 PGK1 PGK2 SLC2A1 SLC2A2 SLC2A3 SLC2A4 SLC2A5 TPI1

Column: 41467_2023_38594_MOESM9_ESM.xlsx-Fig_s2e-Unnamed_1; 41467_2023_38594_MOESM9_ESM.xlsx-Fig_s2f-Unnamed_1; 41467_2023_38594_MOESM6_ESM.xlsx-Sheet1-Genes
Caption: Given that SMARCA**4**  Supplementary Data 4
Genes (32): ALDOA ALDOC DLAT DLD ENO1 ENO2 ENO3 GAPDH GOT1 GOT2 GPI HK1 HK2 LDHA LDHB LDHC MDH1 MDH2 MPC1 MPC2 PC PDHA1 PFKL PFKM PFKP PGAM1 PGK1 SLC2A1 SLC2A3 SLC2A4 SLC2A5 TPI1

Column: 41467_2023_38594_MOESM9_ESM.xlsx-Fig_S6a-Unnamed_1; 41467_2023_38594_MOESM9_ESM.xlsx-Fig_s6b-Unnamed_1; 41467_2023_38594_MOESM9_ESM.xlsx-Fig_s6c-Unnamed_1; 41467_2023_38594_MOESM9_ESM.xlsx-Fig_s6d-Unnamed_1
Genes (8): SLC1A5 SLC38A1 SLC38A2 SLC38A3 SLC38A5 SLC38A7 SLC6A14 SLC6A19
